Paper: PMC7721896
Gene lists read by software from the paper's tables and supplementary files (Rummagene). Names were converted to human gene symbols, whatever the organism studied; row order is not kept.

Column: 41419_2020_3258_MOESM8_ESM.xlsx-Sheet1-Unnamed_3
Caption: Using the Apaf-**1**  Supplemental Table 1
Genes (40): CENPE, HCRTR2, TSC22D4, TRAM1L1, SFRP5, CCN1, RPL7, NDRG3, APAF1, PRKAG2, NBPF14, N4BP3, LHPP, SFPQ, KRTAP10-10, GPX6, PLA2G2A, H2BC17, PIGQ, GDA, BARHL1, ENTREP3, XIAP, ASB16, RALGAPB, HCAR2, CDK5R1, MCM4, HOXB13, NR2C2, POLR1H, FIBCD1, NDUFB9, FARSA, SSH3, LY6G6F, CNTN6, ABCB8, H4C14, DERL3

Column: 41419_2020_3258_MOESM8_ESM.xlsx-Sheet1-Unnamed_4
Caption: Using the Apaf-**1**  Supplemental Table 1
Genes (42): TMIE, P4HA3, SPPL2C, PPP4R4, YARS1, BNC1, IL9R, TRA2B, RPL18A, MC3R, OR2T27, CSMD3, GLRX2, CHRNA5, EIF3G, CABP4, FKTN, PRKD2, TRIM68, MOBP, NUDT12, OR2Y1, CCT7, SLC1A6, DDX19B, PLAUR, TMEM121B, MORF4L1, CNOT1, PUM1, OR6B2, ANKRD49, CAPG, NDUFB10, ADAM20, APP, TREX2, FPR1, PLPPR2, BIRC5, ARHGAP12, SYNGR1

Column: 41419_2020_3258_MOESM8_ESM.xlsx-Sheet1-Unnamed_5
Caption: Using the Apaf-**1**  Supplemental Table 1
Genes (42): PLD2, IL13, COMMD4, CNGA3, CDH13, PSMD6, DMRTC1, PBRM1, OR13C2, MRPL4, SUGP1, MOG, AK5, CMTM7, MC5R, ZC3H7A, OR6C65, RAB28, ZNF296, ARHGAP8, NDUFS1, SLC5A2, EFR3B, DRC4, OR52H1, SCARB1, TRIM64, SLC44A2, SGCG, MYOM1, BIK, RPS18, C10orf53, USP33, DLGAP1, POGZ, PPP1R14C, LRRC4B, CES2, CLTC, ACKR5, IFITM2

Column: 41419_2020_3258_MOESM8_ESM.xlsx-Sheet1-Unnamed_6
Caption: Using the Apaf-**1**  Supplemental Table 1
Genes (40): KLHL5, TTLL1, ZBTB33, PTTG1IP, SPANXA1, RPP21, OR2M3, MOCOS, P3H4, NDUFS3, COL8A1, PTPRA, EFHD2, CALML6, PPP1R1B, DCT, GPR179, SH3GL1, PMM2, OPRD1, IQGAP1, GNB3, OBSCN, NCR2, SLC8A2, CDH16, NCF4, TRPV6, IL17A, PDZD2, MAP3K20, RNF157, LACTB, HILPDA, SLC22A6, CCAR2, BLOC1S1, CREG1, SCFD1, OR1L8

Column: 41419_2020_3258_MOESM8_ESM.xlsx-Sheet1-Unnamed_7
Caption: Using the Apaf-**1**  Supplemental Table 1
Genes (40): UBR2, FHL5, DUSP7, POLA1, ACP4, PASD1, POLR3G, SLA, INSRR, TRHR, NFKB2, PPP1R14D, SNORC, RBMS3, IPO8, GALNT9, CASP3, ITGAV, BEX4, COMP, TNFRSF13C, RTL8C, APOBEC3H, SLC26A9, NMB, GFER, SLC4A5, RPS3, CD52, HDHD2, PPT2, HLA-C, ZDHHC9, SMPD2, APLN, SDSL, ABHD8, RANGRF, POFUT2, NOL8

Column: 41419_2020_3258_MOESM8_ESM.xlsx-Sheet1-Unnamed_8
Caption: Using the Apaf-**1**  Supplemental Table 1
Genes (46): LILRA6, VIPR1, SHANK1, PRCC, ADAMTS3, SAP130, ARHGEF25, ASTL, NINJ2, PREX1, DMRTA2, CLDN2, FKBP15, SLC27A6, CASP8, PPM1B, DUSP19, ABCA1, IGF2BP1, SNRPA, KIF11, CAMK2B, GSTA2, HMGN1, SLC1A5, CEACAM3, C1QTNF5, ITGA2B, TREML1, ESCO2, PEX16, APOOL, CRYBG2, KIAA0930, CTSE, TRERF1, GLIS3, CDH23, CACNA1H, TCEAL9, OR11H1, KCTD20, MRGPRE, NUCKS1, NVL, HBS1L

Column: 41419_2020_3258_MOESM8_ESM.xlsx-Sheet1-Unnamed_9
Caption: Using the Apaf-**1**  Supplemental Table 1
Genes (40): ARMC7, CLDN9, DUSP18, CRYL1, ASB5, SF3A3, CHI3L2, MAPK8IP1, WSB2, JADE2, ATP5MF, GTF3C2, PRF1, PPP1CA, SPACA4, RLN3, BRD4, NOVA2, ACTN4, IFI27L2, HPSE, FSHR, ARNT2, CYP2A6, CCNA2, VWA1, ITGB5, MRPL27, SLC7A1, GALR2, STAC, TMPRSS11D, TRNT1, FOXA1, NR4A2, FOXP4, NEK9, ABCB5, ABHD17A, PCDH1

Column: 41419_2020_3258_MOESM8_ESM.xlsx-Sheet1-Unnamed_10
Caption: Using the Apaf-**1**  Supplemental Table 1
Genes (42): ACVR2B, LPAR2, SPTB, WDR87, H1-2, ADCY5, DHX37, POU5F1, OPCML, NLRP6, TMCO6, PSMA2, DUX4, RPS7, STIM1, KYAT1, PRAME, LRRC20, SMR3B, PPP1R10, CD44, KRT1, TMEM266, MARF1, SIX6, RNF10, ALG9, SLC5A11, P2RY13, SYNGR3, ZNF597, ARMCX3, STK11IP, USP24, TRPC7, DDC, HOXC8, CBX1, AKR1C8, CERCAM, ECEL1, CHN1

Column: 41419_2020_3258_MOESM8_ESM.xlsx-Sheet1-Unnamed_11
Caption: Using the Apaf-**1**  Supplemental Table 1
Genes (42): GALNT10, MROH8, RNF150, PPP2R1B, ALK, U2AF1L4, TMC8, CELA3B, PSG4, NPB, GRK7, DPM3, CCDC102B, SLC28A2, ZNF333, SUPT5H, UQCR11, PSMA4, DDX20, MAML3, ZBTB48, COPB1, PSMB3, ZNF655, HOMER2, POLD4, SSR4, ADH1A, ARHGAP25, CHST5, COL6A1, SS18L2, PGM1, CEBPD, MAS1L, LLGL2, RPS8, GPR50, EEF1A1, IVL, JOSD2, ACOT2

Column: 41419_2020_3258_MOESM8_ESM.xlsx-Sheet1-Unnamed_12
Caption: Using the Apaf-**1**  Supplemental Table 1
Genes (43): OR56B4, HNRNPDL, GEMIN7, SUPT6H, RPH3AL, CLCN6, ADIG, TAC3, IL17RA, RFX3, ANKS6, MOV10, RBP7, DAB1, STARD6, PIGH, SETD2, PTGIS, RPS20, UBC, ZNF219, ADH4, GPR52, SPIRE2, ADAMTS2, ANO5, TRIM29, PPP2R5C, EFNB1, SPINK5, COPA, HLA-DOA, SIGIRR, MIOX, PWP1, CCM2L, LRP4, USP36, MS4A13, ZNF664, BMPR1A, ANKK1, SLC30A5

Column: 41419_2020_3258_MOESM8_ESM.xlsx-Sheet1-Unnamed_13
Caption: Using the Apaf-**1**  Supplemental Table 1
Genes (41): HCN3, RFX4, BCAR1, SLC29A2, EIF4A3, SLC9A4, ARIH1, LCN15, TREH, MRGPRF, SCG3, SDK1, ADAMTSL4, RPS27, MATN3, TCOF1, DGKA, TFIP11, KIRREL3, SYT1, SAV1, POLR2D, NDUFS6, EPO, CLTB, COX5B, POU6F2, HMGXB4, KSR2, DPYD, HLA-DQB2, GPR45, PTPN7, PPP6R2, AHSG, SLC44A4, GLTP, ATP8B3, QSOX1, GSX1, SERPINA12

Column: 41419_2020_3258_MOESM8_ESM.xlsx-Sheet1-Unnamed_14
Caption: Using the Apaf-**1**  Supplemental Table 1
Genes (36): NFYB, CABCOCO1, IL19, ZBTB1, PRAP1, PTPRS, TBCA, NDUFC2, OR52D1, ZDHHC7, LCE3E, RAB4A, RPL36, SBF1, ALDH3A1, NXPH3, MGST1, CTBP1, ESRRA, RBFOX1, POLR2K, CST2, C10orf95, TFF1, CCDC80, EP300, CRYAA, SCAMP3, SNX17, ALOXE3, RHD, JCHAIN, CKAP5, EPHA5, OR10H2, HINT2

Column: 41419_2020_3258_MOESM8_ESM.xlsx-Sheet1-Unnamed_15
Caption: Using the Apaf-**1**  Supplemental Table 1
Genes (41): PPY, NPPA, CNTN4, NLRP12, RACK1, DYNLT1, PHC2, PPM1D, SEC14L4, TGM2, ITIH2, PTP4A2, FAF2, MGST3, SIN3A, RPS24, ALG3, PCNX3, ZMYND10, FRAT1, KRTAP13-1, ETS2, CSRP1, EEFSEC, GPR162, H3-3A, KDR, OR52J3, GFRA4, MYO18B, CNOT2, ALDOB, TBATA, TMC6, FHL2, OR6C75, PLEKHS1, RAB6A, LRP1B, OR1B1, HINFP

Column: 41419_2020_3258_MOESM8_ESM.xlsx-Sheet1-Unnamed_16
Caption: Using the Apaf-**1**  Supplemental Table 1
Genes (40): CTF1, FRMPD4, ATRNL1, PCDHGA12, FKBPL, GPT2, COPG1, SEMG1, MED16, G6PD, WFDC2, SLC41A3, LSP1, PPFIA4, GPR173, ALOX15B, SLC11A2, GGN, LIMS2, WDR20, OR10A7, OR10K1, NT5C2, ROR1, LHX5, RAD51B, KLRB1, RC3H2, TLE3, TBX18, PIAS4, POLR2A, DDHD2, FBP2, OR9Q1, MMP25, FUT1, PRRG2, TIAM1, FBLN1

Column: 41419_2020_3258_MOESM8_ESM.xlsx-Sheet1-Unnamed_17
Caption: Using the Apaf-**1**  Supplemental Table 1
Genes (42): ACOT11, LPAR5, IFI6, BTBD7, TRPM4, CADPS2, TPPP2, LRRC70, NFAM1, SUMF1, JAKMIP1, ACY1, HIGD1A, RNGTT, RAD52, RBM22, CLSPN, SEZ6L2, MTMR2, IL18BP, OAF, PSG8, KRTAP5-9, TTR, FARP2, SEMA4B, FRAS1, GJA1, IFFO1, AMFR, RPS4Y1, PSD, POLR2G, MS4A5, GABRA2, RANBP1, ITSN1, MYH10, TPSAB1, ROR2, FCHO1, GET4

Column: 41419_2020_3258_MOESM8_ESM.xlsx-Sheet1-Unnamed_18
Caption: Using the Apaf-**1**  Supplemental Table 1
Genes (40): ADPRH, UBB, RELL2, TMIGD3, ANAPC2, GPSM1, GNAT2, CCNY, BCCIP, GART, CMTM3, CACNG5, NACA, HACD1, IFT122, SSX5, ARAP3, TSPY1, KRTAP10-8, KRT15, RPS4X, APOC3, RBP2, RTRAF, TULP2, SPTA1, GHRH, MINPP1, LOC400499, RASGRF1, UXS1, BCAP31, ADORA3, AGPAT1, INF2, PAK1, ZNF596, TTL, HIBCH, MDN1

Column: 41419_2020_3258_MOESM8_ESM.xlsx-Sheet1-Unnamed_19
Caption: Using the Apaf-**1**  Supplemental Table 1
Genes (37): ZBED4, SRP19, KLC2, SYN1, BRD2, DLST, POLR1F, UBE2V2, PPM1F, CPNE7, PPP1R13B, CCDC9, ZNF268, RAB30, IFT25, UGT2B15, GYPE, ARHGAP35, APOA4, GPLD1, OPN1SW, ITIH5, KCNV2, KRT83, RING1, TEKT3, POLR2J2, AQP2, UBAP2, RPS5, NAGLU, ADGRG7, TMEM184C, ABCA7, CD248, PDPK1, SRPRB

Column: 41419_2020_3258_MOESM8_ESM.xlsx-Sheet1-Unnamed_20
Caption: Using the Apaf-**1**  Supplemental Table 1
Genes (38): RP1, NOS2, KRTAP3-3, ADAMTS17, DNASE1L2, PCDHGA5, PPP1R15A, ATP1B4, RP9, HLA-A, WNT7B, ARF5, CNTN1, SYP, IFT74, PFKFB4, GSTA1, SRGAP3, FADS3, EPC2, BRAT1, RPS13, WNT5B, H3C11, RABL2A, TCEA2, GRN, BIRC6, TRPM5, MPRIP, HDHD5, SCGB1A1, AQP7, PRPF8, C3AR1, NANOS1, CARD14, OAZ3

Column: 41419_2020_3258_MOESM8_ESM.xlsx-Sheet1-Unnamed_21
Caption: Using the Apaf-**1**  Supplemental Table 1
Genes (39): RPL3, BRCA2, PTPN22, GSTM4, RPS29, HBA2, MADCAM1, SGO1, TLX2, ARL2, PAN2, PSIP1, RPS27A, DDX28, OR2K2, CCKBR, PCDHGA4, TNNI1, ZNF8, PCBD2, PIK3R2, EIF4EBP3, VEGFB, HAS2, CCT8, SMAD9, MYCT1, DPEP1, PRADC1, TMED4, ZNF44, DDN, IGFBP1, DNAH1, FURIN, DNMT3L, TMEM14A, BLOC1S3, RHPN2

Column: 41419_2020_3258_MOESM8_ESM.xlsx-Sheet1-Unnamed_22
Caption: Using the Apaf-**1**  Supplemental Table 1
Genes (41): CCR6, CPA5, TPRA1, PLA2G6, LRIT1, PSKH1, SLC40A1, FRS2, C6, PYCR3, PCDHAC2, SLC27A5, PSPN, FBXW9, VEZF1, PAPPA, MTMR12, SIX4, CNNM1, RPS17, DRG2, XPNPEP1, THYN1, PDGFD, UNC5CL, MBP, TTC39A, ART1, USE1, MPZ, KDM1B, RPL11, MAMLD1, HYAL1, RPS3A, ZNF35, RRAS, SERPIND1, OR5F1, SLCO2B1, ZMAT1

Column: 41419_2020_3258_MOESM8_ESM.xlsx-Sheet1-Unnamed_23
Caption: Using the Apaf-**1**  Supplemental Table 1
Genes (40): OPTC, AFAP1L2, ITCH, RXRG, HNF4G, COX17, ING5, ALG1, GYG2, ZNF45, EIF3B, MECOM, NPW, IRF7, PREP, PAX2, XPO1, ARVCF, FGD5, PCDHA13, SNCB, PLEKHA3, PRY, DDX42, TAAR9, RPS11, BZW2, PPP1R12C, KRIT1, EIF2B1, UBR5, MMD2, FNDC5, DRD3, LILRB3, RYK, PROCA1, ERBB4, RPS2, OLA1

Column: 41419_2020_3258_MOESM8_ESM.xlsx-Sheet1-Unnamed_24
Caption: Using the Apaf-**1**  Supplemental Table 1
Genes (43): KIF3A, HNRNPU, IKZF3, CASK, DNAJC12, MIDEAS, SCN1B, CD1D, OR6B3, H1-10, SHOC1, MZF1, LRFN4, DDX49, FPR2, FLOT1, RPS14, RPL26L1, TSHZ2, ASL, PHF6, SLC30A3, FXYD5, IKBKB, KIR2DS4, HS6ST1, GMPPA, PSMC4, NANS, EIF2S3, ME1, PALM2AKAP2, NANOS3, ZSWIM4, PCDHB3, DHRS4L2, CLPTM1L, BPY2, PAX3, PPP2R2D, XRCC2, OR2T1, B4GALT2

Column: 41419_2020_3258_MOESM8_ESM.xlsx-Sheet1-Unnamed_25
Caption: Using the Apaf-**1**  Supplemental Table 1
Genes (43): CD28, DPM2, RSL24D1, CFAP46, NEU4, RTN4RL2, ATP6V0B, CPAMD8, PSAT1, SNRNP40, MARK3, CDY2A, CIITA, PUF60, SCNN1A, PER1, TFPI2, CCL3L1, FIGLA, CAPN10, ADGRF3, DNAJA2, IDUA, TPGS1, METRN, CFC1, MMP23B, PTDSS2, TTC7B, EIF4A2, FFAR1, TEX13B, STK16, PEMT, HBG1, USP38, ROBO4, INPP5E, TCEAL3, KCTD5, KLRC3, RPS28, SLC2A9

Column: 41419_2020_3258_MOESM8_ESM.xlsx-Sheet1-Unnamed_26
Caption: Using the Apaf-**1**  Supplemental Table 1
Genes (42): WBP1, LZTS1, CDKL1, ZNF212, C4BPB, SALL3, EVPL, TNFRSF8, PLEKHA5, SLC6A17, SCNN1B, LSP1, PFN1, TRIM54, BAGE4, THEMIS2, ITIH6, C1QB, GPR156, PRRG4, CDIPT, CFDP1, SLC39A3, S100P, RALY, HCRTR1, TMEM234, PDRG1, ZNF254, COLQ, DOLPP1, SHANK3, ELOC, TBL1Y, CRTAM, C2orf66, LZTS2, CYP2W1, MADD, IFNA2, AP1G2, NCAM2
